Paper: PMC11227357
Gene lists read by software from the paper's tables and supplementary files (Rummagene). Names were converted to human gene symbols, whatever the organism studied; row order is not kept.

Column: hc9-8-e0461-s001.docx-1-Gene
Genes (8): CDKN2A, SMAD4, BRAF, TP53, RNF43, ARID2, KRAS, ERBB2

Column: hc9-8-e0461-s001.docx-2-Gene
Genes (10): HRAS, CCND1, CDKN2B, FGFR3, SMAD4, MDM2, EPHA3, MYC, CDKN2A, ERBB2

Column: hc9-8-e0461-s001.docx-3-
Genes (53): DISP1, RP1, CNTNAP2, CTNND2, MAGI1, NFKBIZ, FBN1, CEP350, FGD5, SMAD4, SRCIN1, FIP1L1, ARID2, EEF2, NDST4, SCAP, MTUS1, LOXL1, MBD4, TFAP2B, CNGA3, KRT28, KLF5, LYST, CDH18, PXDN, NAV2, PCDH1, KRAS, FAT3, RNF43, ELF3, TP53, DDX31, EFCAB5, SPTA1, ZHX1, MICAL3, ERBB2, TRPS1, KLHL4, TSHR, CDKN2A, SLITRK4, AGO2, NRXN1, DNAH9, BNC1, MTMR14, PTPRD, DNAH1, BRAF, ABCF1

Column: hc9-8-e0461-s001.docx-5-AJCC_0-2_n_11
Genes (17): ERBB2, RNF43, TP53, NRXN1, FIP1L1, MBD4, MAGI1, SLITRK4, KLHL4, DNAH9, CTNND2, CNTNAP2, FAT3, EEF2, MTMR14, ABCF1, KRAS

Column: hc9-8-e0461-s001.docx-5-AJCC_3-4_n_31
Genes (45): LOXL1, EEF2, AGO2, CDH18, SMAD4, MICAL3, DNAH1, RNF43, KRAS, LYST, BRAF, KLHL4, BNC1, PTPRD, NDST4, PCDH1, FBN1, NAV2, RP1, CEP350, KRT28, NRXN1, ARID2, SPTA1, TFAP2B, MTUS1, TRPS1, DDX31, PXDN, FGD5, FIP1L1, CNGA3, KLF5, FAT3, CDKN2A, MBD4, DISP1, TSHR, NFKBIZ, EFCAB5, ELF3, MAGI1, TP53, SCAP, DNAH9

Column: hc9-8-e0461-s001.docx-6-Gene
Genes (71): CLTC, RAB11FIP3, DNAH8, SYNE2, IFT140, HIPK1, ABCA4, NIN, TMEM80, PKD1L1, SHANK2, TPPP2, OSCP1, PDE6B, DYDC1, ADCY5, GNGT1, CABYR, ONECUT1, PTPRK, STK38L, CFAP95, DNAH9, HYAL3, FLCN, CCDC146, RP1, EFTUD2, AKAP9, RAB15, PSMC2, DNAH1, AVIL, RPGRIP1, ODF1, DNAH7, RANBP1, RPGR, BBS12, GLIS2, DNAAF8, CIMAP1A, DNAL4, APP, DNAH5, DNHD1, YWHAG, PCDHB15, BBS10, MARK4, NINL, CNGA3, ALMS1, LAMA5, OFD1, IQCE, SLC47A2, CCDC40, MKKS, CCDC78, NRXN1, CFAP251, HK1, RABGAP1L, PCDH15, FOCAD, AURKA, SLC27A2, PRKAR2B, COQ10A, GNAS
